Paper: PMC10704735
Gene lists read by software from the paper's tables and supplementary files (Rummagene). Names were converted to human gene symbols, whatever the organism studied; row order is not kept.

Column: 40164_2023_Article_464.nxml--Human_gasdermin
Caption: and intestines. However, it is silenced in most GC cell lines [69, 86] (Table **2**)  Features and functions of gasdermin familyGSDMAGSDMBGSDMCGSDMDGSDME
Genes (5): GSDMA GSDMB GSDMC GSDMD GSDME
